Gene lists read by software from the paper's tables and supplementary files (Rummagene). Names were converted to human gene symbols, whatever the organism studied; row order is not kept.

Genes (149): TNFSF10, IL12B, CSF1, IL6, TNFRSF1B, IL36R, IL9R, TNFRSF11B, TGFBI, TGFB2, IL2RG, IL36RN, IL27RA, IL17REL, IL18RAP, IL33, IL38, TGFBR3L, TIPE3, ILDR2, IL36G, IL17B, IL17D, TNFSF14, IL22RA1, IL5, IL1RAPL1, TNFRSF13B, IL1B, IL12RB1, IL17RA, IL17RC, IL1R2, IL4I1, IL9, TNFRSF4, IL6R, TNFRSF10A, CSF2RA, TNFRSF11A, TNFRSF9, CSF3, IL19, TGFA, TGFB1I1, IL7, IL1RAPL2, IL20RB, IL33R, IL36A, IL17F, TNFSF9, CSF3R, TNFRSF10B, IL4, TNFRSF10D, TGFBR1, IL3, IL4R, IL17C, TNFRSF12A, TIPE2, CSF2RB, TNFAIP6, TNFRSF8, IL3RA, TGFBR2, IL17RB, IL13RA2, TNF, IL12A, IL23R, TNFRSF6B, IL24, IL7R, IL13, IL17RE, TNFRSF10C, TNFRSF18, TNFSF12, IL10, CSF1R, IL11, IL22, TIPE1, IL21R, IL36B, ILF3, TNFAIP8, IL34, IL32, TNFSF4, IL25, IL11RA, IL12RB2, TNFRSF19, IL2RA, TNFAIP2, IL1RN, IL20, IL23A, IL1R1, IL2, IL37, TNFRSF21, IL10RB, CSF2, TNFSF13B, IL21, TNFRSF1A, IL31, IL18R1, TNFRSF13C, IL15, TNFSF13, IL17A, TNFSF18, TGFBRAP1, TNFSF15, TNFSF8, IL15RA, IL1RAP, IL26, TNFRSF25, IL22RA2, IL27, IL2RB, IL18, IL10RA, IL17RD, TGFBR3, IL5RA, IL18BP, IL31RA, TGFB1, IL1A, TNFAIP1, ILF2, TNFRSF17, TNFRSF14, ILDR1, TNFSF11, IL20RA, IL16, TNFAIP3, TNFSF12-TNFSF13, IL6ST, TGFB3, IL13RA1
Column: 12866_2025_4252_MOESM2_ESM.xlsx-Table_S5-Gene_ID; 12866_2025_4252_MOESM2_ESM.xlsx-Table_S5-Gene_Name

Paper: PMC12351885
